Paper: PMC5720723
Source: Rummagene, which extracts columns of genes from supplementary tables. Genes are given as human symbols even where the study used another organism, and not in the table's order.

Column: pone.0189181.s006.xlsx-Table_A-B-Table_A
Caption: Primers designed from northern fulmar reference sequences shown in Table A in **S1 File**  Editable excel spreadsheet of all supporting tables mentioned in text.(XLSX)  Click here for additional data file
Genes (12): ASPA, DNMT3A, EDARADD, ELOVL2, GRIA2, KCNC3, MYOD1, NPTX2, PDE4C, TET2, TOM1, TRIM59

Column: pone.0189181.s006.xlsx-Table_I-J-Table_I
Genes (5): ASPA, EDARADD, ELOVL2, GRIA2, KCNC3

Column: pone.0189181.s006.xlsx-Table_K-Table_K_Human_and_fulmar_gene_conservation; pone.0189181.s006.xlsx-Table_K-Unnamed_6
Genes (8): ASPA, EDARADD, ELOVL2, GRIA2, KCNC4, MYOD1, PDE4B, TET2

Column: pone.0189181.s006.xlsx-Table_K-Unnamed_1
Genes (8): ASPA, EDARADD, ELOVL2, GRIA2, KCNC3, MYOD1, PDE4C, TET2
